Paper: PMC5941146
Source: Rummagene, which extracts columns of genes from supplementary tables. Genes are given as human symbols even where the study used another organism, and not in the table's order.

Column: rry007.nxml--Causative_gene
Caption: germline mutations of the DNA repair genes have been reported, such as A-T–like disorders (MRE**1**)  Herditary diorders caused by mutations in the DNA repair genesImmunodificiencyATMMRE11ANBS1RAD50RNF168ArtemisDNA LigIVXRCC4BRCA1BRCA2
Genes (7): MRE11 BRCA1 RAD50 ATM RNF168 XRCC4 BRCA2
